Source: Rummagene, which extracts columns of genes from supplementary tables. Genes are given as human symbols even where the study used another organism, and not in the table's order.

Genes (89): ACTR3C, ADAM20, AGXT, APLNR, AXDND1, B3GNT6, BGN, CATSPERQ, CDHR4, CELF3, CHRNB2, CLIC3, CNGA4, CPA5, CXCL10, CYP4F2, DYNC1I1, EDAR, EDNRA, ENC1, EXTL1, FAM209A, FGF21, FOXB1, FOXH1, FOXS1, GGT5, GLI2, GP5, HAPLN1, HDC, HHIP, IL33, ITGB2, JSRP1, KCNT2, KLHL10, KRT17, LGALS12, LRRC15, LSP1, LTA, MATN2, MIOX, MOV10L1, MUC2, MYLK2, NEBL, NGFR, NHERF4, NOD2, NPHS1, NR4A3, NUGGC, NWD2, P2RY8, PKD1L1, PLA2G4D, POU2F3, POU5F1B, PPM1E, PRKG1, PTCH1, RASGRP4, RSPH14, SAA1, SBSPON, SGSM1, SH2B2, SH3TC2, SLC1A7, SLC35G6, SLC5A11, SLC9B1, SLCO4A1, SOSTDC1, SOX30, SSTR5, ST6GALNAC1, SUSD4, SYT2, TCF7, TGM3, TMEM151A, TP63, UNC5B, UTS2R, WDR93, ZNF541
Column: 21292Table_S1-2.xls-Table_S2-Unnamed_1

Paper: PMC9909327
